Source: Rummagene, which extracts columns of genes from supplementary tables. Genes are given as human symbols even where the study used another organism, and not in the table's order.

Genes (44): FES, TM7SF2, NXT2, ZNF35, VPS45, CTDSP2, FGFR3, COMMD4, SORD, IDE, IL6, BCAS2, PWP2, PPP1R10, VPS13A, TIA1, BRD2, TCF7L2, GM2A, SORBS3, KRT35, DEDD, POLR3K, GBE1, TMEM248, UBE2D2, ZNF335, PTAFR, FTH1, APC, GART, HSF1, ZMYM4, RHOT2, GLRB, GNL3L, UBOX5, TPGS2, MVK, NCF4, TKT, BNIP3, NCOA1, FZR1
Column: mmc1.pdf-297-GNG5

Genes (44): CABIN1, HNRNPUL1, IL12A, FPR2, ZNF133, PHF20, SF3A3, ERCC3, HDAC2, CLMN, LRRC8B, GOLGB1, B3GNT4, MYD88, ITGB8, NCLN, RNF121, GFOD2, TCF4, CLIP1, NPY2R, PPAT, MLH1, ENC1, BRD2, TOR1AIP1, MYOF, DDX3X, TMEM209, GFI1, TECPR2, TMCO6, PLCB2, TNFRSF10C, FGFR4, XPC, CSRP1, WDR59, KCNH2, PDGFB, GRPR, IFI44, TAOK2, CALR
Column: mmc1.pdf-298-SLC35F6_CENP_A

Genes (47): MAGEB2, NAXD, CLPS, PCMT1, ANKMY2, PSME3, OLAH, YME1L1, IRGQ, SLC39A4, CD83, H2BC5, ETV1, SRSF7, TCP11, CD86, HDLBP, ESPL1, ANGPTL2, SORD, CNOT2, NUMA1, CTSV, TPP1, TTC27, AURKA, MRFAP1L1, CFDP1, SELP, SAMD9, ANKRD10, NOLC1, ARHGAP5, TK2, NOP16, CIAO1, SSH1, SEC23B, BTG3, RABEP1, PRUNE2, UBQLN2, HERC2, SLC35E3, YWHAQ, APC2, ATP1A1
Column: mmc1.pdf-299-COBL

Genes (42): CDC14A, CSDE1, ABT1, ZNF140, NAA16, PEX13, HIF3A, ZNF747, CALCR, CPNE1, SGPL1, FHIT, ARHGAP26, WDR48, CYBC1, RGS7, HLA-DQB1, FTCD, TAS2R7, SPAG5, TUBB4B, TMCC1, SRSF3, IBSP, ACTB, KNG1, NCKIPSD, MTMR4, LSM12, RDH11, TRPC7, EFNA3, PSMD9, WDHD1, SPC25, ACAP2, CORO2A, SRRM1, ADAM15, ZBTB22, THAP3, QDPR
Column: mmc1.pdf-300-FRY

Genes (27): MOB1A, NOLC1, TIA1, ATP1B1, FASLG, FAXDC2, VPS51, CELF2, PTAFR, SAFB2, HLA-DRA, HLA-DPA1, NCOR1, SGCB, TRIP11, RAB11A, AP1M2, TMEM231, PBK, UTRN, CASP8, SRI, MBD2, KDM3B, SLC35A2, TMT1A, TTC19
Column: mmc1.pdf-301-PHIP

Genes (49): DDAH2, BRD3OS, HSPH1, CSTF2T, ASPH, CHST4, FLI1, HNRNPK, BID, PRKAR1B, CASP1, HIPK3, YLPM1, PIGF, GIPR, ING2, CRAT, XPA, SUGP2, VRK3, PGK1, ACVR1B, CCDC71, FASN, RERE, BDKRB2, VASP, CEACAM3, SENP6, CDC42SE1, ZNF623, KCNE5, TP73, VPS35L, TMEM63A, TTC1, DPYS, ACTB, GABRB2, E2F5, RNF114, STIM1, KDM6B, FGF18, AGPAT5, TRIL, TRMT2A, PER2, DCLRE1C
Column: mmc1.pdf-302-FBXO21

Genes (43): SMC3, MTM1, CSDE1, IPO4, UNC45A, PHF20, BTN2A1, CTXND1, LTBR, PLIN3, ACP1, MAP3K9, MORC4, CES3, ZNF34, AIMP1, UCHL5, ZNF839, PTPN11, NQO1, GJA3, PDLIM5, TMEM222, UBA3, ASB8, EPS8L1, CREBL2, TLE4, DERL2, ECE1, ZFP36L2, ZKSCAN5, TTC13, COPA, BSDC1, NBN, S1PR4, STX11, CFLAR, RNASE6, WASHC5, RAB11A, AIF1
Column: mmc1.pdf-303-KIAA0586

Genes (45): EPB41L3, PLA2G5, MAF, HTR4, LMO7, ACHE, DLG3, CENPO, USF2, ZNF770, TMEM160, LAT, SYNJ1, CBLB, BABAM1, DIO2, ERLIN2, JPH2, NCOA3, ARR3, GEMIN4, NOD1, SLC35A1, MMP16, MAP4K5, PTPN3, ZFAND3, ATG5, GDI1, TRIOBP, TYROBP, SSB, PDS5B, INTS9, DCAF8, CSN3, S100A7, DNAJB1, KLK13, BCL2L14, AUH, PRMT2IP, CARD10, SMARCD2, SEMA4G
Column: mmc1.pdf-304-TICAM1

Genes (50): ANKRD40, FAM174B, RNF130, KCND1, ZBTB14, NCR2, PRAME, CC2D1A, HDHD3, PIP4K2A, INSL6, SAP130, RIC8B, MSR1, CEP104, ADH5, SYT12, ACOX1, PEF1, MAPK10, GSS, NUP50, DNASE2, HOXD4, ERBB3, F11R, ARHGEF2, CDYL, TYMP, CUTA, VCX2, MASP1, TMEM87A, EPB41L4A, COL11A2, SLC6A11, POLR2E, PIK3CD, SEC31A, FTH1, ACAA1, CELF3, TMEM143, SCARB2, CKAP4, HTATSF1, DHRS7, DCLRE1A, BIN1, UBE4B
Column: mmc1.pdf-305-PSMC4

Genes (39): ITIH4, FERMT2, TSC22D4, PUS7, ACSL4, ABCD3, NPEPPS, LSS, FAM110D, CNP, COL4A6, SEMA3C, TTLL5, TMEM259, KCNJ5, EDRF1, HMOX2, ZNF165, CBS, CPLX3, OAT, UBL3, PAXIP1, PIK3C3, ELF3, POLR2E, PFKL, RAD50, PARP4, EVA1B, RHOT2, AP1S2, KCNAB2, STX12, MOCS3, TBCB, NIPBL, PARP12, SLC28A2
Column: mmc1.pdf-306-EFHD2

Genes (50): ILRUN, TRAPPC3, IRAK3, B2M, GRK1, PKP4, CPNE6, GRSF1, PABPN1, DDX46, PLEKHA2, MGAT5, PSMD3, DCTPP1, RARA, G3BP2, FAIM2, FLNC, CPE, TBC1D9, LSM14A, ALOX5, ANGPTL8, PMEL, BTNL2, PRPF18, CNR1, PIK3R4, GGPS1, IFNA2, PAWR, LRP2BP, ARHGDIB, CRACDL, CRYL1, PDS5A, NTAN1, TUBD1, GNB2, NIF3L1, PDS5B, FYCO1, INTS12, ZFYVE26, PLCH1, TRAF3IP3, STAU1, EDN2, TMT1A, NLGN3
Column: mmc1.pdf-307-OAZ2

Genes (42): PRKACA, EML3, MME, CEP63, SUGP1, PCDHA2, ALB, DPAGT1, IRF5, ALDH18A1, MPZL1, WBP2, TMEM123, PIK3CA, APOBEC3G, PMS1, PRPF39, LEMD3, ELF5, GPM6A, WDR76, MCM7, HIF1AN, C4BPA, OSBPL2, FAM184A, SCCPDH, TBC1D12, NBR1, SYNJ2, MT4, ZNF75D, CACNB3, NLRX1, ZNF556, NIPAL3, AOPEP, MFAP1, ZNF250, FGF2, PRRC2C, ITGA5
Column: mmc1.pdf-308-CTSA

Genes (42): PDC, L3MBTL1, MBD3, TSSK1B, MBTPS1, IFNG, CD44, FAR2, PSME3IP1, HADHA, RYK, TSKS, MAPK12, AHR, RORA, ACTL6A, PCNX1, VARS1, TBX4, CDK13, OTULINL, TNR, POMGNT1, ZNF281, MDFIC, SF1, ADSL, CISH, ANAPC5, ADGRG6, CMKLR1, CZIB, CRH, ZNF668, KIF13B, CBX3, KIF1B, CDK2AP1, EN1, FEZ2, BLVRA, API5
Column: mmc1.pdf-309-TAF1C

Genes (47): HMGB3, PLP1, ZNF512B, C2CD2L, TJAP1, GRIN1, TPP2, ARFGEF1, ASB9, IKZF2, WIPI2, ATRX, PTP4A2, LHX3, GINS4, LYRM9, MORC3, BLVRA, PPAT, MMD, USP34, ANXA2, PTPRN, TOMM34, OMD, TIMM44, YME1L1, DEDD, ACTB, GIGYF2, SKAP2, IFT81, MAP3K5, MACF1, TGOLN2, RNF17, BUD23, MPP2, NODAL, POU3F4, PARVA, G3BP1, SLC13A3, CHST12, GLB1L2, EIF5A2, UBE2G2
Column: mmc1.pdf-310-RCAN1

Genes (49): OCRL, PRKD3, GTF2H4, ZBTB40, EPS8L1, LGR5, CDIPT, ITGB4, SFTPC, AK2, OR3A3, IQGAP1, PCDH7, ELMO2, ETHE1, ACAN, HLA-DRB4, USP34, FNDC3A, CFLAR, PRP4K, HRG, GUCY2C, ZNF428, OTULINL, ESRRG, LMF1, AKAP7, BCL2, VPS37B, PREPL, SRP9, KMT2B, PECR, PATJ, NECTIN1, RARS1, KMT2D, MTMR12, CHP1, CPNE7, UBAP2L, BIK, PLEKHO2, FAM89B, SLC25A12, IKZF1, CCDC15, RPIA
Column: mmc1.pdf-311-C5orf15

Genes (38): ANO10, CYP3A4, GRB10, SLC44A1, ACLY, TCF3, MRPL23, NAT10, UBAP1, HSBP1, FBXO34, SREK1IP1, PSMC2, CPSF7, MAN1B1, MTHFD1, CCND3, MAGEA10, PPP2R5B, ASCC3, YAF2, RBM25, IGFBP5, ADD3, ABHD11, SYNCRIP, CTSB, HTATIP2, FGFR1, PLA2G4C, SCAP, CSF1R, MAP4, ZNF112, MYO7A, TRIM38, AP5M1, CCDC93
Column: mmc1.pdf-312-CCS

Genes (42): ZNF180, CD55, TAP2, YTHDF2, LAMP5, TEAD4, ETV2, AGXT, FIBP, EMC1, PGK1, RUNX3, BTBD1, CEACAM3, SETD1A, PRMT3, THY1, DDX28, RPS6KA3, CTSB, DCAF7, PDGFRA, CTDNEP1, SNX1, TRAK1, SSX2IP, DTYMK, CR1, AVPI1, IRF2, CDON, ANK3, PARK7, SLC25A44, RNF114, ERLIN2, IL4, USP33, TUBA1B, LSM5, RAB11FIP5, IPPK
Column: mmc1.pdf-313-LOC100507353_CACNA1A

Genes (47): DLEC1, PPP1CB, RXRA, PKP1, ZNF304, PKP4, RAD1, NEUROD1, ARSF, CUL4B, CETN2, PUM2, ALOXE3, MACF1, SPECC1L, NRG2, DDX28, ELSPBP1, RRM1, TIAM1, COMT, ZMYM4, TACSTD2, NETO2, GOLGA8A, GJB3, HROB, WASL, ZKSCAN7, TMX1, RDX, UBXN7, CLCA2, DYNLL1, ATP6V0A1, SATB2, UBE4A, SIX5, AREL1, CHMP2A, MAPRE3, ZFAND6, MUC1, JOSD1, NHERF4, SAP30L, SUCLG2
Column: mmc1.pdf-314-CD22

Genes (39): PRR14, SMURF1, HINFP, DCAF10, PHGDH, ZNF671, ADARB1, SEC23IP, ABCG1, BTN2A1, ACOX3, NENF, BTRC, FGD1, SPTBN1, PRKAR1A, UBXN1, TP53, MAPRE2, ZBTB7C, IL1RAP, STMN2, ASXL2, GEMIN8, ZNF696, DOCK2, MTFR1, STARD7, TP53I3, MAST4, CIB2, PDCD5, NEBL, IL19, MAP3K14, POLRMT, NUP205, MAP3K6, LRP10
Column: mmc1.pdf-315-FAM86DP_FAM_86B2_FAM86FP_FAM86B1_FA_M86C1

Genes (44): GDPD3, SLC11A2, IL4R, RRAS2, KCNK1, PIP4K2A, VCL, SLC25A37, RECQL5, IARS2, SLC38A7, L3MBTL1, SIGLEC7, CSAD, CAMK4, MYOF, TXNIP, TOP1, ZNF710, NAP1L4, EPS15L1, DNAJB6, PLPPR3, SCN1B, THEMIS2, ST3GAL2, ORC2, SYK, CEP112, RHEB, HABP4, EZR, GLI2, LY9, DEPDC5, S100A6, POM121C, MUC3A, ARMC9, BRD1, HSPH1, RFC5, USP53, TRIM28
Column: mmc1.pdf-316-ABCB6

Genes (48): IREB2, PPP5C, LYPD3, CDK16, GNAI2, CNOT6, MSN, IDS, IRF7, ABCB9, SSBP1, FRMD4B, ARFIP1, EDC4, DBI, FAM89B, R3HCC1, SLC9A6, TTPAL, TSPAN7, CA9, PPP2R1B, ROR2, DDX27, JAG2, CDC45, DDX56, FBXL5, TPR, AKAP1, KCTD12, DHFR, BAK1, ATOSB, ADAP1, PSME4, TRMT61A, BCL6, DZIP3, TSC22D3, RAD51D, QRICH1, SMC5, TIMP2, CLP1, COL9A3, UMPS, VPS37C
Column: mmc1.pdf-317-PRND

Genes (49): BAP1, TMEM50A, PLEC, KIF2A, ARRB2, HSD17B6, MGAT2, BCL9, COTL1, SLIT2, NRXN3, NQO1, MPP1, NTSR2, NUMA1, AANAT, DVL1, HSPA4, PHLDA2, LPL, LIMK1, SDF4, TTC23, MGRN1, TBC1D17, CT55, RAC1, ZNF443, EREG, SLC39A6, UQCR10, FASTKD2, CLDN18, FAM222B, PLAGL1, PARD3, YWHAZ, PPP6R3, RPS21, UXS1, ZMYM5, TNC, SRP72, TMF1, INPP4A, PIAS2, PECAM1, PADI3, SIN3B
Column: mmc1.pdf-318-APBB1IP

Genes (47): KIF3C, ICAM2, ATP11B, SLC39A6, SIGIRR, SSR1, KIF3B, RNF216, FAM149B1, PLAC8, EXOC7, TM9SF2, ARL1, PTCH2, NUDT7, IL21R, MID1, ISCA1, DR1, GPN2, MGAT2, DENND5A, EPS15, BMP2, KDM6A, APBA3, EHD2, CGGBP1, PRKRA, YTHDC1, VGF, PLEK2, AQP1, EHBP1, ATOSB, PIP4K2C, GAS2, USF2, SH2B1, SCAF4, RAB7A, JAM2, UGP2, HFE, TFCP2L1, IL1A, SULT2A1
Column: mmc1.pdf-319-FBLN1

Genes (48): ERH, DDIT4, SLC4A7, VGLL1, RAP1GAP2, ATP2B1, ALDOC, CHI3L2, ADAMTS13, MYO7B, COX11, INF2, PPCS, CSTF2, PGM3, COQ10B, NDUFV1, SUSD5, SLC6A8, GOLPH3L, PPP3R1, HCFC1, PFN1, SRSF8, GATAD1, REV1, SS18, MAX, FCAR, FERMT1, CAAP1, SLCO5A1, LYPLA2, PSMB8, LRCH4, NME7, AQR, ARF3, MIS18A, USP13, EFR3A, TRIP10, S100A4, YWHAQ, CRCP, HSD17B14, PKD2L1, DGCR2
Column: mmc1.pdf-320-NTRK2

Genes (41): PCOLCE2, EPOR, MED27, RNASET2, DLX4, GABRA1, SMARCC2, TRPM3, TSR3, SUPT5H, TIA1, SUMO4, TYRP1, GPN3, KLF6, BECN1, PLEKHM1, CIAPIN1, RUBCNL, LSM3, KPNA5, ABHD17B, STAT5B, CD84, CHRNA4, DLG1, ALDH1B1, PFN2, CAMK2G, HLA-B, PZP, SPG21, SRP72, GTPBP1, OSBPL10, ETV1, ZNHIT2, SUN1, NUP42, BAIAP2, TAF6L
Column: mmc1.pdf-321-ARL6IP4

Genes (51): SEC24A, ZNF26, BBLN, MAU2, FAM53B, TMEM80, H2AP, KLHL20, NOVA1, SOX14, RBM34, NPEPL1, DSTYK, NF2, NEBL, RSRC2, CADM1, PITRM1, RBMX2, SAP18, PDE4DIP, RIF1, VEZF1, TBP, IPCEF1, VAV3, CALCOCO1, OAS3, ZNF184, ANTKMT, ZIC3, NINJ1, RGS6, SIRT5, RTEL1, HMGN4, TTC28, WIZ, FBXW4, ALDH1A1, SPR, PRKAG2, SLC12A9, MFHAS1, MMP25, RCHY1, PLA1A, FOXO1, SLC35D1, SLC27A5, PCDHGA9
Column: mmc1.pdf-322-TPM4

Genes (53): ERBB3, THBS3, AGGF1, ERCC8, PARP1, CUL9, PPIA, SGPP1, TP63, BCL11A, TPGS2, SLC5A3, USP21, PEPD, ATF1, ACTR1A, JRKL, CD44, DCUN1D4, TPM1, AKAP1, HCAR3, CNOT8, BBX, CD58, COQ2, PTGER3, PPIB, EPYC, ATG3, MARCO, DDX3X, C1QA, RFX1, GLUL, MIPEP, TRIM24, IFIT5, MDN1, FKBP4, SF3A2, CLN5, COPS4, ADCY6, ATP2C2, ZNF133, ROR1, ZNF266, S100A10, RNMT, TRMT11, PWP1, KLHL21
Column: mmc1.pdf-323-VIPR1

Genes (44): WDR45B, TFIP11, FEZF2, STT3A, BAG6, CBX7, SMG7, TRADD, KISS1, ADAR, IGF1, SKIL, PTPN21, ZMPSTE24, SMARCC1, AQP8, STX6, OSBPL3, PALLD, ATP5F1C, MXRA8, SSH1, B4GAT1, EPHX1, AFDN, CAPNS1, TNFAIP3, CEP170B, MTMR2, NCOA2, MAP3K5, GOLIM4, RANBP9, SAE1, TAB2, TFF3, STIL, MTMR1, TMEM187, CENPU, HECA, SNRPD3, ZNF562, TXNRD2
Column: mmc1.pdf-324-AGPAT1

Genes (45): VEZT, NOP16, EIF2AK2, MAP3K4, MAPK8, UBE2G1, ADCK2, CD99, PKP3, HNRNPDL, TFDP1, SSX3, DCN, SKP2, SMC1A, BLM, PFDN4, PRB4, H2AZ1, EP300, FLII, RFC1, CYB5R3, PDE4A, LXN, PPA1, MYLK, PPP1R9A, BTD, ZNF224, FEN1, EED, SRC, CEP104, PKN2, NUP210, CD209, ADCY2, ZBED5, SLC25A14, RSAD1, DELE1, TPD52, LRRFIP2, PTPN21
Column: mmc1.pdf-325-APOBEC3A_B_A_POBEC3A

Genes (46): CNOT2, BMPR1A, SUGP2, PHF21A, ABCF1, BLTP3B, DIAPH2, LRBA, CAND1, SSUH2, H2BC17, WSCD2, IDH3A, PRELID3A, DLG1, ADCY9, DUT, DHPS, PDLIM3, TXNIP, KEAP1, SNRNP25, ROGDI, NUDT13, RNF130, SLC25A44, FBXW10B, CAT, FUT4, PDSS2, EML3, DRP2, PLBD1, PPP1R12A, WNK1, SHLD2, ZNF750, KIAA1549L, ZNF273, WTAP, YWHAB, ACVR2B, TFPI, N4BP2L1, CBFA2T2, OAS1
Column: mmc1.pdf-326-MMACHC

Genes (39): TPSAB1, BAZ1A, TECTA, PSMC3, MYO1D, ZMYND8, HERC1, SDS, GSS, TUBA1B, ARID1A, RPS6KB1, FAM120A, SUPT4H1, ALAS1, NSD1, TP63, AMN, VAV3, SP3, AFF3, POLD3, VAC14, SERPINA1, SAFB, CITED1, TPO, NPRL2, KCNA10, PEG10, R3HCC1, SNX4, TRPA1, RTL8C, RSBN1, S100A9, UAP1, PRPF4, PURA
Column: mmc1.pdf-327-GTF2IP4_GTF2I_P1_GTF2I

Genes (45): TELO2, SETD1B, SAFB2, BCS1L, ING1, MYH7B, SDAD1, PON1, STOM, SRRT, TRAFD1, TROAP, TRPV6, COL7A1, C1QL1, NAIP, PLAGL2, CENPA, STX12, CAST, ABR, RAPGEF1, USP6NL, PECAM1, KDM2A, VASH1, MNAT1, MUC8, BST2, DENND4A, ARMH3, MAP3K12, EXOSC1, PRRG4, TMPRSS2, EDA, N4BP2L1, MTF1, CPS1, NBR1, TSPYL5, RBM23, PARP8, SETD2, TLE3
Column: mmc1.pdf-328-ARVCF

Genes (41): CAMSAP2, UPK1B, KAT8, CFTR, APPBP2, ARHGEF15, BTN2A1, WDR55, NT5C2, CCDC93, ACSL6, ALX1, CLNS1A, WAPL, ZZEF1, PATZ1, RFC2, PAPOLA, EZH1, SLC2A1, CDC25C, SAMHD1, RGS14, TRIO, RXRB, CDC42EP2, TNS4, SUMO1, CTNNA1, SLC22A7, TM2D1, OGT, VEGFB, MICALL1, VPS54, HNF4A, RNF8, GALK2, MAP2K2, IDH3A, HLA-DPB1
Column: mmc1.pdf-329-CAND1

Genes (47): GOSR1, FASTKD2, SIRT5, PREP, MBD2, RABGAP1, NFYA, ACACA, HLA-DRB4, PGAP2, FABP6, NUP88, GRM8, CELSR3, SECISBP2L, KDELR3, NRL, AIM2, MMP25, ZWILCH, CHAF1A, MTRR, IRF9, GUK1, OGFR, TMC7, EPHA3, SRD5A1, MDC1, USP7, DAXX, KIF23, GGA3, ARHGEF3, IGF2R, CACYBP, NIPSNAP1, MRPL49, ENDOU, PSEN2, GRK6, MVB12B, MAN1C1, GLRA3, NCAPH2, EXD2, STAR
Column: mmc1.pdf-330-AK2

Genes (34): GON4L, UBE3B, BUB1B, GDF11, IVNS1ABP, HLA-B, ST3GAL4, C1GALT1, GNS, CDC7, DCTN2, KDM1A, PDK3, FLRT1, PPT1, SFXN3, IRAG2, CA12, EPB41L2, NPTN, FOXA1, SEC31A, ZNF81, EGFR, YME1L1, APBB2, LRCH4, CACNB1, CCND2, PARPBP, CHAF1B, UGGT2, TMEM177, LSM4
Column: mmc1.pdf-331-SERPINB10

Genes (44): PEX3, RECQL5, EFCAB14, TSPYL1, GNA13, BBS9, MAP4K2, MLST8, KCNK10, MFAP2, LGMN, ZNF24, HAUS5, LARP1, CAPRIN2, DXO, CHD8, PDK2, CDKN1C, ARTN, CHD3, KRAS, USP39, CERS6, RFX3, HSPA6, ESD, RRAS, PATZ1, CNNM2, TBX5, EXOC6B, NUDT13, CLCN5, POLL, GLRA2, PHAF1, VILL, ICMT, GYG1, NFATC2IP, SETD6, ENTPD2, HSD17B10
Column: mmc1.pdf-332-LOC100652930_STX16-_NPEPL1_NPEPL_1

Genes (47): SLC22A2, MRPS11, SNAPC3, AK2, CD46, KCNF1, SF3A1, KRT9, OGT, UBE2L3, AEN, PTPRM, UNKL, CARS1, ZFPL1, STRN4, TMPRSS5, LSM5, UST, RAD54L2, CCHCR1, ARHGAP1, AMD1, CEP164, RFX4, NUP205, ARL6IP4, HLA-B, TDRD7, YTHDC2, PUM1, NECTIN1, ROM1, SCAMP4, PRKCG, CAB39L, HRH2, VPS16, CDCP1, ARHGEF28, ELN, ZKSCAN4, ANO3, MFSD6, HNRNPA3, CTSD, S100A2
Column: mmc1.pdf-333-GAS6

Genes (39): RFC5, GTF2I, OGT, NECAP2, DSC3, DEK, CAT, ACADS, RAB38, CCDC198, PPP3CC, CALD1, AMBRA1, CLGN, PHC3, HAL, CREBL2, RAB3GAP1, SOCS2, DHX58, CABP1, IP6K1, VAMP2, GORASP2, FBXO42, PRKDC, SMARCA4, PDE10A, CDHR1, RCN3, NFKBIA, HTRA1, HSD17B11, KLK10, MIEF1, ALB, TUBB3, RNF44, ACACB
Column: mmc1.pdf-334-CYP3A5

Genes (44): CDC25C, SMAD5, SNX15, ANGEL1, AGPAT1, RAB15, GP9, PTPRU, CNTNAP2, KDELR1, CENPB, PCDHGB5, PPP2R5D, FBXW10B, MBNL1, TUBB, SLC2A4, CAPN15, OS9, MED22, FAM204A, MYO6, FZD4, MET, DDX24, DMAC2, IRF8, TXK, RAD51C, CRCP, HNRNPD, DHFR, ARHGAP22, LRTM1, AGA, PGAM1, FPR2, GINS2, FETUB, SIGLEC8, TRIP13, PRPF19, TSHZ2, PSMF1
Column: mmc1.pdf-335-UBAP1

Genes (40): GMCL1, CHERP, KPNA2, LAMP2, SPIDR, COL1A1, AMBP, CASD1, CAV2, TUBB2A, HMGB1, CPE, TOX3, CD74, SIDT2, SENP3, LDHA, BMP1, C16orf95, MEPCE, RIN3, RANGAP1, CACNG2, BAIAP3, EBF2, SPACA1, HPF1, PAK2, DEFA4, IFI35, GAPVD1, ALDOB, SIX2, TRIM14, ELP1, EID1, HIGD1A, GOLGA3, TRMT2B, RSL1D1
Column: mmc1.pdf-336-TCF3

Genes (42): BFSP1, TBC1D1, SEC16A, SMCHD1, DENND1B, CLEC4A, HERC4, PTGES2, CAST, NUP98, FBXL4, PTPRC, SSH3, DERL1, VAV2, KDM5B, CD44, DCK, SPSB3, TRIM27, CLU, CD300C, CRK, STAT6, RBM5, SMARCB1, INPP5K, SFI1, PRDX3, GGNBP2, NUP54, PNPLA6, ATF2, ARL6IP5, CDK12, ANXA1, MAD2L1, COPZ2, GLUL, LPO, OPRL1, IVNS1ABP
Column: mmc1.pdf-337-CNOT8

Genes (50): RHBG, ZBTB16, UVRAG, PAX1, RAPGEF5, CELA3A, ANAPC5, SLC27A2, EDEM1, OTC, ZNF444, CYB5B, MSL3, SLC22A4, ACTR3B, MTA1, PTPN11, RHOB, INPP4A, TIMM17A, MAP4, CDC42BPB, ELK1, JAK1, PDHB, TWF1, AKT3, URI1, HSPA6, SMC1A, AFP, VPS53, BBS9, MMP10, MACO1, CTTN, STAP2, UNC5B, DIAPH1, VAMP1, RHOBTB3, TRAM1, CLDN8, SRCAP, COPA, DLG5, FAM149B1, SNX11, TCOF1, ZNF264
Column: mmc1.pdf-338-HLA-DRB1

Genes (45): CLK3, FKBP4, USP27X, NCOA3, ANKRD27, KYNU, CIC, DOK4, PECAM1, RNF138, SHBG, SCML2, STK25, PITPNM1, HIVEP1, CWF19L1, SLC31A2, WIPF1, PEMT, CCND2, PRSS23, PDS5A, CD93, P2RY10, AGA, TMOD3, TREM1, TRIM10, FOXE1, RAD51AP1, FASTK, PEX3, CNTF, ING4, RRM2, HNRNPA0, TRAF3IP2, GLS, POLR1G, KANSL3, TGFBI, CTNNBIP1, SUCLG2, RAC1, PDLIM4
Column: mmc1.pdf-339-OR1A2

Genes (40): IQGAP1, SLC37A4, UBR7, ARID3A, RUBCNL, BTBD18, SMARCC1, TBC1D10B, MAPKAPK3, AADAC, KNOP1, MRPL12, PRKAA1, BLCAP, LCP1, GIT1, SLCO2B1, PNO1, ARF6, RBBP5, ABHD5, EIF4G1, CACTIN, DTX3, HMMR, WDR6, ECPAS, CDC25A, RAE1, SYK, GNAI1, TLE3, COL6A2, SERPINB6, CAMTA2, TFDP1, INSIG2, GPATCH4, NLRP1, IGF2BP3
Column: mmc1.pdf-340-Unnamed_0

Genes (47): SERPINA1, FILIP1L, ADH1B, ARHGAP44, TRRAP, GPD2, ZCCHC14, SUB1, MED23, KDM4B, CTNNBL1, DNAJC4, RECQL4, RADX, KNTC1, STAT5A, VRK3, VPS8, IFT54, TJAP1, ATG13, TRIM14, TRIM62, ZNF574, PSMD1, TAAR2, GPATCH8, CPD, PIK3IP1, EEF1AKMT3, COL5A1, BUB1, SEMA5A, BMX, ADISSP, MINDY1, FAM53C, SLC15A1, GSDMD, MAML1, B4GALT4, PIGK, CARD8, PIAS2, MSH6, HERC5, BLTP1
Column: mmc1.pdf-341-ERI3

Genes (41): CD79A, CHRDL1, GREB1, CRK, SNX24, MSH6, CCNF, SLC2A10, CFLAR, NLRP3, SULT1A2, SH3PXD2A, OGT, PKN2, RARRES1, ELK1, GSE1, SEPHS1, RIOK3, NPRL2, ZNF75D, TMEM63A, BRF1, EPS8L1, VPS13B, PLG, WASF2, CHRNB1, IL6ST, MTMR6, FRS3, REST, FXR2, TAGLN, PIK3R3, LDB3, SPRED2, STK17A, NFRKB, CFAP69, SLC12A4
Column: mmc1.pdf-342-ABR

Genes (52): ANKRD28, NAPA, ARHGEF11, KHNYN, CTNNA1, KLHL26, LTB4R, CIB2, ILK, SIN3B, IKBKB, DAG1, GFPT1, ATOX1, TSR1, PRKCB, THEMIS2, CD24, CNTN1, B3GAT3, PRP4K, INTS15, PDE1B, CD99, MYT1L, CADM1, MUC13, DIXDC1, RNASET2, CLOCK, ITPR1, FZD10, SH2D3C, AMBRA1, RASSF7, OTUD7B, APOC1, CYB5A, RNASEH2B, SERPINB13, PSD4, ESRRA, PPOX, C1R, RGS9, NUP62, ALKBH4, PPIB, MMUT, VAMP8, CAMK1D, TJP1
Column: mmc1.pdf-343-GGA2

Genes (51): TMCC1, GRWD1, PIP5K1C, BIN1, EPHB1, HOXA7, REG3A, ARID1A, FGFR2, GALR2, OSBPL1A, SP100, RGS12, SMARCA2, RASA1, DHX9, TBL1XR1, HSD17B3, CLPTM1, MPV17, UBR5, GPR50, FAM3A, EIF2B1, CHRM3, DGKB, SORBS2, VPS13B, GAS2L1, PHIP, L2HGDH, RRAS2, CC2D1A, FMR1, PRORP, PDPK1, FMO5, STOML1, HFE, PTTG2, NUP210, NCSTN, ANG, DEDD, HSPB3, LRBA, APOOL, MTA1, ZNF443, BLK, SART3
Column: mmc1.pdf-344-LARP4B

Genes (40): ENTPD6, TRIM52, SERPINI2, PAK2, PKNOX2, KIF5B, CRHR2, SCARF1, HEATR1, CADM3, DUSP7, RADX, FARS2, LIMD1, EVA1B, SLC6A16, IDH2, GRIN2A, SIVA1, SGMS1, CCND2, GRN, PIP5K1A, MME, OSBPL3, CNOT1, ATP2A2, PRCC, BBLN, DAPK2, FCHO1, TUBA1B, NDUFAF7, LPIN2, BIN1, CSTF1, GDF11, TRMT1L, TCP10L, ZNF185
Column: mmc1.pdf-345-RPL17-_C18orf32_SNO_RD58C_SNORD_58A_SNORD58_B_RPL17

Genes (48): ARPP19, TUBA4A, ALDH4A1, POLI, BAZ1B, AP1G2, ABCC9, RPA2, HPX, SLC35F2, HS2ST1, ABCD4, DIAPH1, DIP2C, ARHGAP25, TAL1, DENND2B, ZEB1, AVPR1A, NFATC1, EIF4E2, CALB1, RNASE1, LARS1, ZFPL1, TACO1, COXFA4L2, ESR1, ATXN1, ZNF93, MERTK, CSNK1A1, SPAG16, FEZ2, STAT6, SIL1, AGAP2, HSD17B1, ARHGDIA, SNRPA1, RASAL2, ENPP4, IDS, MZF1, SOD3, CNTNAP2, ARF5, TBC1D22A
Column: mmc1.pdf-346-LOC149684_BP_I

Genes (47): TXNIP, KLHDC10, ZFP36L2, ALDH3A2, GNA11, SPOCK2, ABHD5, NXT2, H1-6, TSPYL4, TRIO, ZSCAN32, PLA2R1, ELL, YKT6, GPRIN2, PAK4, FAM114A1, CYP3A4, BSDC1, PPM1G, ALAD, UPF3A, SAV1, RUFY3, ARFGEF2, ESR1, KLF6, SEC23A, LIMD2, PRDM2, RANBP9, IDS, CEP164, PLCG1, HMGN4, TCF3, VPS4A, CEP57, SIAH2, GRB7, NFATC3, PPP6R2, GNRHR, ZDHHC13, AGPAT2, RNASEH2A
Column: mmc1.pdf-347-PRB1

Genes (47): PUS7L, KLHDC3, KCNK12, KNL1, CNN1, RHOQ, MYBPC3, EPOR, C22orf31, BICD1, LMNA, MACF1, BRCA2, GAB1, HUWE1, EGFL7, PCDH11X, CRYAA, IRF2BP1, SC5D, USH2A, RAB27A, PANK2, AQP5, ARRB1, PML, TRAPPC12, TRIM21, C12orf43, ANGEL1, FAM20B, ITPR3, BTG1, CLDN11, RBM7, ROCK2, COPS7B, TEDC2, IFT56, RFC2, PCLAF, EDEM2, DLD, DIAPH1, ZNF318, NFIX, SYN1
Column: mmc1.pdf-348-NUP62

Genes (49): RUSC2, DIPK1A, SLC35A5, PPP6C, CHORDC1, KCNB1, BIN1, DNAJC16, ASMTL, CACNA1I, SZRD1, CDK20, LRRC59, MAN1A1, ESR1, MYOZ2, LHX2, NOL9, LIMK1, DZIP3, CCDC85B, SERPINA10, SUCLG2, MOBP, EFCAB14, NENF, FHL1, RIMS3, NFKBIB, TSN, FBXO21, TUB, GPR15, RARA, CYSLTR1, RABIF, PRDM4, GTF2H1, GALNT6, A2M, MROH9, NUMA1, ADAMTS9, REEP1, MAX, SLC20A2, PKLR, PLD3, FYN
Column: mmc1.pdf-349-TMOD2

Genes (53): C6, TMPRSS2, CPED1, CFAP20, CUL4B, SMARCA2, GTF2H1, HLA-G, SF3A1, DCPS, METAP2, LAMP2, KRIT1, MAGED1, CAMKK2, CD200, BRDT, ELAPOR1, PPIC, PHACTR4, S100P, TGFBR3, TPK1, THEM6, RPRD2, G6PC3, TMT1A, PRKDC, KPNB1, ATRX, EHD2, HAT1, TTBK2, PAM, ELF3, DTX3, RPL3L, JPT1, ARHGEF6, KRTAP1-1, TNNT3, RBL2, HES1, ABCC3, TRIM8, ABCA2, DESI2, DRD2, CREBZF, PRSS50, DKK3, GRM5, ZNF236
Column: mmc1.pdf-350-SORL1

Genes (42): CTNNA1, PDE10A, PDLIM5, HLA-F, NPLOC4, MEGF6, FYB1, PAX3, PSIP1, GTF3C1, LSR, USP14, CBX2, TASP1, NDRG3, NEDD8, FAHD2A, YIPF6, SPEN, ZBTB7A, TNFAIP1, IPO8, PTP4A2, FTO, ALDH3B2, BAGE, TXLNA, TADA3, BET1L, TIMM22, UCN, ATXN7L1, NBN, RGS5, ISL1, YTHDF3, MED16, WNT1, ACSBG1, PIK3C2A, UBR4, EZR
Column: mmc1.pdf-351-CYB561

Genes (37): CEND1, CAPN1, AGFG2, GTSE1, CALML4, ANKRD17, RBM14, FCHSD2, ADAMTS8, NDRG2, ZFYVE26, EPB41L1, HFE, POLM, MKKS, KCNJ9, CD8A, OSBPL1A, KLHL22, TRH, PRDM12, SMARCC1, TPD52L1, LMF2, ACOT11, ACOT7, MCF2, GGA2, SAYSD1, SARM1, SLCO3A1, MACF1, MED15, RFC3, PSEN2, RORC, CAMSAP2
Column: mmc1.pdf-352-NKX2-5

Genes (51): ERBB4, ABCD1, PEX5, NEB, SDC1, SYN2, AMIGO2, TAF6, NFKBIE, ADA2, TNFSF15, LRP12, SLC25A28, SLC7A6, POLA1, ARSD, TPD52L2, BCL7C, TMEM259, CTSB, CAPZB, RAB11FIP3, COL6A2, IMPA2, CR1, CARHSP1, RBM3, SRD5A1, HAPLN1, POLR2K, LSM4, CLEC4E, PLP2, CD177, ADARB1, HLA-DPA1, NAALAD2, SPINK5, RUNDC3B, POP1, BCL2L1, PSMF1, PTPN11, AP1G2, FAM163A, DGKA, COPS8, PIGQ, CD58, SFRP5, ADCY7
Column: mmc1.pdf-353-AIM1L

Genes (47): SCARB1, SLC11A2, PLD1, CYFIP2, PLAA, NKTR, NKX2-8, C8G, ZBED1, DGAT1, LRCH4, SWAP70, LY86, UNC5B, FBLN1, ENDOD1, TERF2, BDNF, MAP2K1, MYH11, SPTSSA, SMC6, ASAP3, OXCT2, DLG4, SLC67A2, CDH8, PURA, ETV7, DCAF8, C5, SYT12, ZYX, NPAS1, RGS14, TFRC, MRPS34, EDDM3A, GCAT, CTSS, CKS1B, ADCY2, RNF10, PLEKHG3, PPP1R13L, CEMP1, ELF5
Column: mmc1.pdf-354-OGFOD3

Genes (45): EFEMP2, ENG, NUP107, RBFA, TBC1D22B, MIA3, ARMCX1, CYLD, WDTC1, PROSER1, TSPAN6, RAB3GAP1, DNM1, LETM1, GPSM3, PDSS2, F5, DNAJB5, DNAI7, TUBA1A, NCOR1, FKBP8, SMAD3, LPAR1, NGDN, SRR, CKAP2, SENP5, DNAJA2, MYH9, GLT8D1, POMZP3, SORBS3, CDO1, MAP3K1, PDE10A, FSCN2, NR6A1, FBXW11, TGFBR2, DIPK1A, PAOX, LMF1, ARFGAP3, RNFT2
Column: mmc1.pdf-355-CD58

Genes (37): HIPK1, FBXW7, ABI2, ARHGAP35, IQCE, DNM3, TNPO3, DR1, HSP90AA1, RGS12, PLD1, NECTIN2, DPP4, UNC5C, RPL39L, DPY19L1, BIRC2, CD47, H2BC12L, TEX15, SCP2, SLC25A20, KDM4A, PTGDR2, AQP9, ZBTB20, ARHGAP19, KLK12, SDC3, EHD4, UBTF, ALDH3A2, CAPZB, TG, TSC22D2, AGFG1, ZYX
Column: mmc1.pdf-356-CELSR2

Genes (44): USP7, HDGF, THPO, RETREG3, DDX43, TAF1, DLK2, JAK2, TFG, ITPK1, SIRT3, CEP350, CAVIN1, ZNF451, ZNF787, CD151, BCL6, THOP1, MBNL1, RBM8A, RFWD3, CTDSP2, BAZ2A, IRF6, MAP2K5, KHSRP, PTHLH, DRG2, GPN1, GPR52, SNX29, HMOX2, KCNA4, FYB1, SOCS2, MBNL2, TFRC, STK17A, PRKACA, OGFOD3, IGHMBP2, UBE3A, VAT1, TACSTD2
Column: mmc1.pdf-357-LOC101930361_LOC101929970_CHRFAM7A_C_HRNA7

Genes (52): RITA1, LPIN1, MYO5A, ATP2B1, IL11RA, MAP3K10, HLA-F, ENGASE, CFL1, PCDHA9, SPDYE2, ATN1, MCM3, CDH11, PLCL2, ZNF93, COX4I1, SRPK2, TCF20, CDADC1, MBOAT7, YIPF2, MYCL, JADE2, BPIFA1, MAP4, TGOLN2, PHKG1, RASA3, GNA15, MRPS14, ARIH2, DOCK9, SNCB, LIG1, JUND, OAS2, TNIK, GLRX, MEX3C, MARF1, PPM1A, ZNF710, ZMYND10, TBR1, ATP6V0E1, GPD1L, ADAM7, CEP250, TTLL5, NFYB, ADAMTS20
Column: mmc1.pdf-358-PLD2

Genes (50): DSN1, CATSPERB, SLC68A1, PML, SAMD4A, EXT2, IKZF1, DLGAP1, GIMAP4, PAM, TCF3, BIN1, SPAST, SLC6A9, ARL6IP5, MAPRE2, NABP2, IDS, SUGCT, DLG1, KPNA4, VIP, KMT2B, NNT, MOCS2, VAMP1, MYO9B, BRD7, RAP1GAP, KDELR2, TSGA10, MTUS1, NFIB, BLNK, C11orf24, SPTSSA, PSMB6, CAPN2, SNRK, CALY, APOE, HSPA1L, GNS, PARN, BLTP1, KLC1, NMT1, FMO1, PEX26, LCAT
Column: mmc1.pdf-359-TAPBPL

Genes (43): PCGF1, CDC50B, SUMO1, THPO, SAC3D1, SSX1, PRPF3, PARVB, MTMR1, CSE1L, PXN, SLC38A10, NAALADL1, MYL3, DLG4, AK2, CHTOP, PERP, PRPH, OLFML3, KIF5C, CRHR1, TGFB2, PCCA, SAFB, PPP3CC, GART, AHSA1, UNG, ADORA1, NRDE2, SLC39A8, NCOR2, KIAA0319L, NOTCH3, ITGB4, THBS1, ORC4, INTS1, CD86, SMPDL3A, MAP3K9, OSBPL7
Column: mmc1.pdf-360-PBX2

Genes (51): GP6, PLEKHF1, PIP5K1A, RB1, KRT31, GRP, PLEK, PTPN7, CCNG2, APOL2, TRIM23, RAD51, SLC25A14, CSNK1D, MUC1, ATF5, NNT, ELF2, IVNS1ABP, H2AX, NQO1, APOBEC3C, ZPBP, WFDC2, BCAS3, PRDM11, COL1A1, DNAH6, APOE, ADGRB1, B3GALT4, TOP3B, ADAP1, RGS4, APBB2, TNFAIP3, AKAP8L, GDE1, SIRPB1, PTTG1, MADD, TAF1A, TCF25, UBXN2B, LCP2, RCN1, BHMT, SLFN12, ZNF609, ZMYND10, SMARCA4
Column: mmc1.pdf-361-Unnamed_0

Genes (51): HRK, TLE1, DDHD2, PTGIS, CYTH1, MFN1, FHOD3, CEP350, PDE4DIP, PML, TUSC3, GLS, TFE3, DIMT1, BMAL1, ECI2, PSME3, SKAP2, CELSR3, PSD3, DNALI1, SOX2, TSHR, TAF5L, PTH, DDAH2, OR2S2, PCSK7, ICAM2, SCN9A, ZNF253, TP53BP1, THSD7A, HMGA1, OSBP2, HOXB6, IFI44, CD2BP2, ZNF354A, ARHGDIG, GPR161, BLTP2, USH1C, MLIP, IL5RA, HSPG2, ALDH2, DSTYK, NR4A2, LAMB4, PTPN12
Column: mmc1.pdf-362-GABBR2

Genes (49): NINL, ANKRD2, STS, B4GALT1, ECHDC1, CAVIN1, MPZ, SSX2IP, SV2A, GMNN, GOLGA2, PRKCB, DEFA6, GPER1, MAPK14, CYB5A, ZG16, OR2F2, TNRC6B, FBXW2, SLC11A2, RGS16, TM6SF2, B3GAT1, RSAD2, NDRG2, TNIP1, YWHAB, APOBEC3B, GRAMD1B, DOK1, TBC1D16, MMUT, MAN1A2, GSTM4, ALX3, GRK2, GPR19, DBN1, STX6, ARHGEF4, FLNB, WDR44, ZBTB20, PTPN11, PILRA, PTP4A2, PCDH7, GGCX
Column: mmc1.pdf-363-MKL1

Genes (37): SRP54, E2F1, GGCX, PATZ1, IGLL5, PRKG1, SERPINI1, ABCA1, HLA-DOA, DDX19A, RBBP8, CERK, PIK3IP1, CENPF, ID3, HMGN3, SPSB3, PGK1, RAB27B, ACVR1B, PRSS53, LIMK2, SNPH, FCRL2, PTCRA, IDS, GRK5, CYB5A, RHOT2, SUPT6H, MYRIP, ZCWPW1, SERPINB3, IGF2R, LRRC49, STAB2, TNFRSF25
Column: mmc1.pdf-364-HIST2H4B_HIST_4H4_HIST2H4A_HIST1H4L_HIS_T1H4E_HIST1H_4B_HIST1H4H_HIST1H4C_HIS_T1H4J_HIST1H4_K_HIST1H4F_HIST1H4D_HIST_1H4A_HIST1H4I

Genes (44): LPAR2, RECK, DUOX1, UTY, NR2E3, LPIN2, H2AZ2, CPNE3, PLXND1, GAD1, RC3H2, H4C13, ARHGAP26, ZC4H2, TNFSF18, AGFG2, CSNK1D, CHIA, FANCA, KDELR3, SPG21, SH3GLB1, DOP1A, ARFIP2, RELA, FXR1, DRC4, KATNIP, PTK2B, USP49, AICDA, ADAM11, DNAJA1, SNN, MEFV, TMEM59L, NR3C2, CD52, DDX18, IL36RN, TRMT61A, SMARCA4, CEP43, PLAAT2
Column: mmc1.pdf-365-SNX19

Genes (53): MC4R, HLA-F, BAZ2A, TMPRSS3, SKIC3, AURKA, RNF126, FLOT1, HDAC7, RYK, TUBB6, UTP11, SNTB2, AKAP9, TRIM29, FXYD6, USP24, JAK2, STS, MGAT3, R3HCC1L, SYNGR3, CAST, SDHAF1, SAP18, CASP8AP2, STXBP2, SMAD6, ABCA7, DACT1, ARMCX2, IL13RA1, RCHY1, CDC14A, GPR17, SCN3A, HK1, GRN, PHKA1, FKBP14, CLTA, SRD5A1, EFNB3, SPARC, DIAPH3, MSANTD2, KLF12, FBXO9, PSMD5, BMP5, RAB29, SNX10, CTPS2
Column: mmc1.pdf-366-KLK5

Paper: PMC11732233 (part 5 of 6)
